Gene lists read by software from the paper's tables and supplementary files (Rummagene). Names were converted to human gene symbols, whatever the organism studied; row order is not kept.

Genes (9): CNTN6, COPZ2, CTRC, DENND2B, KRT9, LRRFIP1, NOD1, PCDHA6, TRAF3IP2
Column: pone.0045863.s002.docx-0-Associated_Gene_Expression_1
Caption: = 5.23×10−17. Associations were homogeneously observed in CAD patients and healthy subjects from CTS (**Table S2**)  Cis and trans -associations observed with the hsa-mir-1279 rs1463335(1) separately in CAD patients and healthy subjects of the Cardiogenics Transcriptomic Study. (1) The rs1463335 was tagged by the rs998022 in CTS. The rs146335 is located on chromosome 12, at position 69,667,075. As a consequence, the association observed with LYZ and YEATS4 are considered as cis-associations, the remaining eight as trans-associations. (2) Regression coefficient associated with the rare miSNP allele under an additive effect model, adjusted for age and gender. (3) P-value of the association between miSNP and gene expression.(DOCX)  Click here for additional data file

Genes (52): ABCC5, ADORA2B, APIP, AS3MT, ATP13A1, ATP5MK, CAMLG, CENPP, CLDN23, CNIH4, CNTN6, COG6, COPZ2, CTRC, DDR1, DENND2B, DPY19L1, EIF6, GATAD2A, GCAT, GNAI3, H1-0, HARS2, HLA-DPB1, HLA-DQB1, HOXB2, KRT9, LPAR2, LRRFIP1, LYZ, MAP6D1, MAU2, MRPL43, MZT2A, NELFE, NOD1, PCDHA6, PIGL, POLR2J, PRKRIP1, PTPRN2, SKIC2, SSH2, TMCO6, TRAF3IP2, TRIOBP, TUBGCP2, ULK3, UMPS, VENTX, WDR55, YEATS4
Column: pone.0045863.s001.xlsx-Feuil1-Unnamed_5
Caption: level of 7.73×10−9 (ie. 0.05/(294×22,004)), fifty-seven associations between miSNPs and gene expression were significant (**Table S1**)  Genome-wide significant (p<7.7 10−9) associations of miSNPs on monocyte gene expression in the Gutenberg Health Study. (1) SNPs showing the strongest association (with P<5 10−5) with gene expression within 1Mb of the associated probe. (2) Regression coefficient associated with the rare miSNP allele under an additive effect model, adjusted for age and gender. (3) P-value of the association between miSNP and gene expression. (4) P-value of the association between miSNP and gene expression adjusted for the best cis eSNP. (5) Pairwise r2 between miSNP and best cis eSNPs in GHS. (6) The best cis eSNP and the associated-miSNP coincide.(XLSX)  Click here for additional data file

Paper: PMC3448685
